Paper: PMC12135494
Gene lists read by software from the paper's tables and supplementary files (Rummagene). Names were converted to human gene symbols, whatever the organism studied; row order is not kept.

Column: 40360_2025_Article_958.nxml-Table_2-Atoms
Genes (9): C3 SUPT20H C6 PLAC8 BBS9 POLR3H NUCLEOLIN C9 TBL1XR1
